Source: Rummagene, which extracts columns of genes from supplementary tables. Genes are given as human symbols even where the study used another organism, and not in the table's order.

Genes (14): THY1, PROM1, ITGB1, ANPEP, MME, CD14, MCAM, KIT, PTPRC, CD34, ITGB4, NT5E, CD36, CD44
Column: SCI2020-8810813.nxml--Surface_markers
Caption: and CD79; nevertheless, the definitive markers that can effectively discriminate ADSCs remain controversial [41] (**Table 1**)  Potential surface markers for the identification of ADSCsCD11bCD104CD14CD45CD79CD16HLA-DRCD73CD13CD10CD105CD49dCD29CD44CD36CD117CD90CD146CD34CD133

Paper: PMC7787857
